Paper: PMC5789697
Source: Rummagene, which extracts columns of genes from supplementary tables. Genes are given as human symbols even where the study used another organism, and not in the table's order.

Column: 12967_2018_1387_MOESM1_ESM.docx-5-Unnamed_0
Genes (65): CLEC12A, IRF5, CCR2, DHFR, ESR1, MMP14, CCR6, IKBKB, IL10, CXCL13, IL18, FCRL3, IL4, CD80, CXCR3, CIITA, FPGS, CXCL8, HTR2A, IL7, CTLA4, CD28, IL17A, IL15, CCL3, MMP2, IL6, IL2, COL2A1, AFF3, CCR1, CCL21, FCGR2A, CX3CL1, BLK, MEFV, MTHFR, ITPA, CXCL12, CCL5, MAL, CHUK, CXCR4, ICAM1, ITGA4, BTNL2, AMPD1, JAG1, MTHFD1, FCGR3B, MMP9, CCL2, ABCG2, IRAK3, ABCB1, IL2RB, ADORA2A, IFNAR1, ICOS, CLEC16A, CD40, ATIC, MACIR, CHI3L1, IL1RN

Column: 12967_2018_1387_MOESM1_ESM.docx-6-NFATC2IP
Genes (41): TNF, RUNX1, TLR4, PADI4, TNFRSF1A, SPRED2, SUMO1, TNFRSF17, RBPJ, TYMS, NFKB2, PTPN22, TRAF1, TRAF6, NFKBIA, NLRP3, NLRP1, PTGS2, NFKBIB, TLR2, SH2B3, TNFSF11, TAGAP, REL, PRKCZ, RGMB, TNFRSF11B, STAT4, CCN6, PXK, SLC19A1, TLR1, TNFRSF14, TNFRSF13C, TNFSF13, TNFRSF1B, NFKB1, PRDM1, PRKCQ, PSTPIP1, TNFAIP3

Column: 12967_2018_1387_MOESM1_ESM.docx-7-Unnamed_0
Genes (20): CXCL8, TNFRSF13C, NFKBIB, CD28, CHUK, IFNAR1, CXCL13, NFKB1, MMP2, MAL, TLR1, CLEC12A, SH2B3, TNFRSF14, FCRL3, PRDM1, PRKCZ, MACIR, IL17A, SPRED2

Column: 12967_2018_1387_MOESM1_ESM.docx-9-FCGR2A
Genes (17): MTHFR, COL2A1, IL17A, TNFRSF1B, MACIR, ICAM1, CXCL8, ADORA2A, FCRL3, MMP9, MMP2, CXCL13, FCGR2A, CLEC12A, IFNAR1, MTHFD1, TLR2

Column: 12967_2018_1387_MOESM1_ESM.docx-10-NFAT
Genes (5): SH2B3, PRKCZ, TLR1, NFKBIB, TLR2

Column: 12967_2018_1387_MOESM1_ESM.docx-11-Gene
Genes (7): FCGR2A, MACIR, IFNAR1, CLEC12A, IL17A, PRKCZ, CXCL13
